Paper: PMC5870939
Source: Rummagene, which extracts columns of genes from supplementary tables. Genes are given as human symbols even where the study used another organism, and not in the table's order.

Column: 12881_2018_564_MOESM1_ESM.xlsx-附表1-Gene
Caption: germline and tumor DNA, we first identified a novel heterozygous germline ARMC5 mutation (c. 5**1**)  : Table S1. Identified 79 somatic single nucleotide polymorphisms (SNPs)/insertion-deletion (indel) mutations. Whole-exome sequencing of the tumor specimen compared to matched normal DNA was conducted and 79 somatic single nucleotide polymorphisms (SNPs)/insertion-deletion (indel) mutations were identified, including 32 missense/nonsense/splice/stop-loss mutations (XLSX 24 kb)
Genes (70): HP1BP3, AHNAK, KRT83, DYNC1H1, KRTAP10-10, ARHGAP1, CAT, PRDM12, KCNH6, PRDM6, LMAN1, CTNND2, GSTM3, CDKN1B, MOCOS, SALL1, COL20A1, TRPC6, CSAG1, PRAMEF4, PIAS4, PIP5K1A, RP2, FOXS1, SLC6A3, IFITM3, DYRK1B, WFDC8, RGPD3, C11orf21, ROBO3, WASF1, MDK, SULT1A2, KCTD5, SMYD3, XRCC5, DNAJB8, DCAF5, HSPA4, PPP2R3A, SPANXD, EIF5AL1, OAF, EEIG2, MTRR, MMRN1, MROH2B, ZNF839, PSAPL1, SP4, ZNF229, LRRC26, BPGM, CHSY1, MADCAM1, INF2, RCOR3, APOB, CEACAM18, PLA2G6, ADAMTS7, ADAM21, ANO3, EFCAB11, PLXNA1, MUC5B, TENT5A, ICE2, EVI5L
